Paper: PMC11882776 (part 1 of 14)
Source: Rummagene, which extracts columns of genes from supplementary tables. Genes are given as human symbols even where the study used another organism, and not in the table's order.

Column: 41598_2025_89760_MOESM3_ESM.xlsx-M1M2_gene-Supplementary_Table_2_M1_M2_signature_genes
Genes (15): CXCL10 IL1B CCR7 IRF5 CXCL9 IDO1 CCL5 IRF1 CXCL11 KYNU IL6 IL1A CD86 TNF CD40

Column: 41598_2025_89760_MOESM3_ESM.xlsx-M1M2_gene-Unnamed_1
Genes (33): MMP14 CCL1 VEGFA TGFB3 CLEC7A CCL20 WNT7B VEGFB FASLG CCL24 CTSD CTSC MSR1 CTSA CCL17 CCL4 VTCN1 IRF4 EGF MMP19 CCL13 MMP9 VEGFC TGFB2 IL4R VEGFD TGFB1 CTSB TNFSF12 CD276 CCL22 FN1 LYVE1

Column: 41598_2025_89760_MOESM4_ESM.xlsx-Epi1-gene
Genes (2412): RHOG ORAI2 NDFIP2 CHTOP PARD6G PIK3R5 SIKE1 LIMK2 IL2RB LY6G5B ARHGEF4 ITGB7 DKC1 BNIPL RASA3 TDRD10 GSK3B PLD1 SLC4A11 GBP5 SCD TMEM238 FOXA1 ATAT1 SRSF1 ST6GAL1 CSGALNACT2 ZNF385A NMD3 LRIG2 FUT8 CDH24 RAPGEF5 PRDX5 DGKH EIF4G1 ZFYVE21 PUS1 MTCL1 WAS SLC16A5 FGL2 SYPL1 ANXA4 GPRC5A ASS1 SH3D19 S100A9 PLEKHG5 RGS10 PIP5K1A DUSP4 RAPH1 DMAC2L LIPA GSTP1 PANK3 CSTF3 STK4 INTU PNCK ST3GAL2 PFKP CDH1 ITPR1 KEAP1 AP1S1 CHAF1B BAG1 SAMD9L ST3GAL1 AMOTL1 KLF2 MYO1B LNPEP MFN1 TNS4 PHYHD1 MAOA TCIRG1 DSC2 METTL25B CALML5 TAF1C CCDC6 EIF2B5 BMS1 NIT2 NFKB2 PRRG4 PLEK SDC1 IL36R SCAMP2 ITGB8 LCP1 B3GALNT2 SRSF4 STOX2 IRF7 PER2 MCL1 DNAJB9 RAPGEF1 ENAH TRAK1 TRIOBP DDIT4 PTPRC AHNAK ZNF541 SOWAHC NDUFS1 ITGB2 JRK DCST2 DDI2 GFUS DLG1 INO80C NINL TLE1 ACAP3 PALM2AKAP2 LNX2 SP110 RCSD1 SIPA1L2 BRIX1 ADK SOCS1 SEC14L1 TRIM47 IRF4 RNF8 FBXL19 TNFRSF10B CLK1 KRT17 ASPH TOM1L1 ITPKC GNAI2 GNL3 NT5DC3 EIF1 TFAP2A SRRM2 FERMT3 PRKCZ MICAL1 SLC7A1 L2HGDH P2RY2 SSRP1 FOXN1 EFNA4 RIPK4 DR1 GBE1 PLEKHO2 CDKN1B SETD6 ERBB3 ITK MOV10L1 USP21 MFN2 ZKSCAN8 ATP1A1 P4HA2 MARVELD3 AKR1E2 LONP2 MAP4K1 SACK1G NOS1AP TNFAIP3 FRMD6 GCLC RTL10 REL PFAS FMNL3 EIF3A COPS5 HAUS5 DEK MAN1A1 MBNL1 SANBR PLOD2 CENPX FANCA OGFOD3 PTPN22 LGALS1 HAS3 PRDX2 CAD KRTCAP3 EHMT2 CDR2 JUNB CX3CL1 FAT1 KLF12 FOXRED2 ATAD3A DCBLD1 DOCK10 BDP1 H1-4 SLC44A1 CMSS1 URB1 STAT4 VPS45 MOB3C TLE2 CUEDC1 LRP5 TMEM79 RAB13 PLCH2 ECHS1 NOP16 CREBZF KCNC4 SSBP3 TRPV2 MRRF GPR183 RBM38 DCAF4 GPBP1L1 SLC25A37 MEGF6 GINS2 MIB2 TCF20 TSPYL2 NR4A1 LTB PCED1A NIBAN2 LRP8 MKNK1 TOM1L2 NEO1 GRB7 DHRS1 NAPRT WDR43 DHCR24 VIM DNAJA3 WDR6 EPHA1 PAG1 KAZN P3H2 LAD1 JUND NELFCD GGT6 MACROD1 PAK6 IQANK1 DPH7 ATL2 LAMB3 CREM OTUD1 GABPB2 IFI27 FOSL1 PLEKHA5 GTF2I GRHL3 NUDT8 CD109 TRPV1 HOMER2 HEMK1 PSD3 DSG2 CCL5 C1QA TMSB4X SAMSN1 DSG3 PLXNA1 NFE2L1 SREBF2 BRME1 SH3RF2 PAM16 INF2 NME2 TEX2 NPTN ENTR1 SLC16A1 ATM DENND1C NTS ALDH4A1 DOCK8 SLC1A5 GABBR1 ITGB6 CSNK1E EMP3 KDM5B MAVS MFNG CD53 TTLL12 CBX5 PPP2R3B IMMP2L FDPS MCM3 ARHGEF5 AP2M1 LIX1L WDR3 NUSAP1 DRC4 IRX3 FAAH TACC2 CELSR1 NFIB FMO3 CRYBG2 SLFN11 PVR CAPN2 EPB41L1 HOMER3 WDR77 WLS ANKRD29 CYTIP CHST11 TMPRSS4 EXOSC5 NISCH NARS1 SIN3B NDUFB5 CMTM6 RNF212 COBLL1 KIF7 IMPDH2 ITGB4 ITGA2 BTG2 RRP9 TMEM134 FAM20B ZNF397 MLF2 ADRB2 ACADVL TNFRSF10A ZNF692 NUDCD3 EMP1 ZNF785 TBC1D10C LGALSL GOLIM4 HERPUD1 C16orf54 CEBPG SLC25A39 DLX5 EPPK1 KRT13 QSER1 GMPS KNTC1 CBLC POLR1C SHPK ASAP3 PLXNB2 TUFT1 AHDC1 DNMBP COXFA4L2 KDM3A ARL6IP5 ALDH3A1 UBXN7 SMPD4 FLNB RFC2 SMARCA4 PTN KRT6A DVL1 ALDH3A2 TRERF1 SPIN1 WASF1 ZFYVE9 ABCB6 RAC2 LRRC8C ULK1 CORO2A RFTN1 PIM2 CYB5R1 RDH13 FN3KRP THSD4 MRNIP VGLL4 LFNG ZFTRAF1 PTHLH IFRD2 ALS2CL ADA2 DPY19L4 ARHGEF28 LAT GLCCI1 MCC KANK1 ARRDC1 PLK2 SMYD2 PCNX1 NET1 WIZ NOTCH3 CKAP4 PTGER4 CARD11 MCM2 RPF2 NFIX KNOP1 TYMS SLC25A23 ATP9A GPR87 MCM7 TMX2 ITGAX HOXD11 ZNF532 GPSM2 KCNK6 ITPR3 SH3PXD2A LENG8 LASP1 PERP FAM110C IRX4 KRT8 TAGLN2 PWWP2A GNL2 GNAI1 AKAP1 PDXK PPP1R16B GRK2 SPIRE2 GLIPR1 SACK1A FANCL DHRS3 RAB40C SEPTIN10 SMPDL3B EFNA5 WWC1 CD69 KRT6C ARHGAP30 GNG2 TBC1D22B DVL2 CAPG UTP25 THEMIS2 NFE2L2 PGAM5 STRIP1 PIR SEMA4D TMEM106A VEGFA RYK KDF1 MALL PAQR7 OTUD7B SH3BGRL MTAP PTPN13 CDCA7 RXRA NR4A3 IDS ARHGDIB LRP11 NMNAT3 MAP1LC3B MCTP2 CAMSAP2 TBC1D2 ECI1 S100A3 CSK TMPRSS11A NCOR2 SERPINB13 ATP5MC3 PTK7 PUSL1 KDM1A ING5 NPHP3 ALX1 ABHD11 GABRE CEP250 PLA2G4A RUNX3 FCER1G UCN2 TPP1 INKA1 MARVELD2 CCDC88B TFCP2L1 SETD4 ELMO3 MCM4 SACK1B RASSF2 TACC1 IL17RC MCM5 SH3BP5L EPN2 BMP7 KLF8 NDUFAB1 GCN1 CARHSP1 DFFA BLVRB GIMAP4 URI1 RAB25 RTKN RRP15 SGSM2 MAGI3 BARX2 CTSC SIGIRR XPR1 RGS1 CD4 PSMG3 NFKBIE LTBP1 PPP1R16A BOK RHCG PRPF3 HDGFL3 MYOF PLCG2 U2SURP MICALL2 MYADM URB2 BOP1 DAG1 CEP63 L3MBTL4 PRSS8 PSMD3 PALLD EDN2 ABCC1 WNT9A PEDS1 UCKL1 SLAMF7 ARHGEF6 ID1 GAN TGFBR2 ANO8 NME3 ARID5A CASP4 MSN CTSS SMAD5 POLD2 SLC35A3 CLSTN1 SOCS3 SHPRH HSPA4L PLCL2 SLC26A6 PKD1 SUN1 LRRC47 CELSR3 CXADR RGS12 CPNE3 CD3D PYGL NBEAL1 ZNF133 LCK GRTP1 FBXL6 AAGAB CBX6 PDCD7 UCP2 TRIM29 SLMAP HSD17B8 PITPNC1 SEC31B RFC4 HELLS PITRM1 IFITM2 EXTL3 FTH1 TCOF1 BNC1 CALD1 SOX7 ZNF185 SERINC1 ZNF621 ARPC1B PPP1R14B CNKSR3 EVL EXOSC4 NDST1 KRT6B XKR6 RBFA FGD2 DNAJC2 MGAT4A HRAS SERPINB3 SPN SHMT1 STEAP3 ZNRF3 CEP170B ATP1B1 STK25 GJA1 EFHD2 NUP155 KRT14 RASSF10 NHSL3 CNOT12 PKM LPIN1 SEH1L SYNE3 RUSC1 GPRIN3 HSPA1A POLE2 SACK1E CRKL ADCY6 NEFH ERBB2 SHARPIN LAIR1 CTTN COA7 MXRA5 PEX13 LYPD3 GIPC1 TGS1 NFKBIA ZNF219 MAPK7 HSD11B2 APOL2 SNX24 QTRT1 EMC2 DDX55 ENSA NLN ENTREP3 TANC1 SH3KBP1 MDC1 MVK ACOT7 ITGA6 TSTD1 PTPRK CLUH MECR NAA80 VSNL1 NAA25 ADGRL2 CDK2AP1 NXPH4 LTV1 LARGE2 BCR GTF2H4 CCDC85C RIOX2 NDUFB9 BIRC2 APOL1 SELENOP ANAPC7 BOC TRIP6 EVI2B ZIC5 SLC20A2 FADS2 ANXA2 STX6 PAWR TNPO2 NAT9 CLINT1 ECM1 RGCC SCRIB ERCC1 RCCD1 ANO1 NCS1 GNG12 PHPT1 SACK1H CSAD S100A16 ECSIT METTL17 TLCD3A PBX1 HUS1 CAPN1 HAVCR2 ADM VANGL1 RGL2 HMGCR BCL2 PLA2G12A IGFBP2 HMGN3 PCSK9 B3GNT5 DMKN KLHL25 PECAM1 GSR MKI67 ENOSF1 PUS7 VPS13C CLEC2D TRIT1 PEX6 SLC29A2 CYC1 RNPC3 GRHL2 CCL28 PROM2 RPTOR EPHX1 TTC22 LMO4 RAP1A IFT172 ITGA4 ACBD6 IGSF3 RAB10 SERINC2 ACSS2 ORC1 DDX31 MAP3K7 CADM4 DNAJC11 DHX30 KRT10 PTPN7 ZNF703 TELO2 ETS2 DIS3L2 AACS NCLN THOC1 DTNB BICD2 STAT5B WDR90 PCLO CYB561 INAVA LRRC8A ZNF750 ATG4D MED22 RILPL2 RASSF3 HEBP2 AUTS2 TNFAIP1 CSRNP1 PIK3AP1 ZDHHC8 GADD45B FAM193B ATP5F1A TTLL4 PRPF40B COTL1 TEAD2 PKN1 PFN1 ROCK1 ARL10 RGMB GMIP EPRS1 DNPEP NCKIPSD GMNN CYP4X1 IRS2 POFUT4 MOB3A ALOX5AP PYCR3 PIAS2 TRIM22 CCDC9 PGRMC1 FABP5 EXOSC7 CHML SUSD4 PLA2R1 CCDC137 NCF4 CROCC MOK UCK2 PCGF2 RUVBL1 C6orf132 NUP88 ARL4D MAP3K5 GNA13 MAP3K8 WNT7B DUSP7 PDE4B BCS1L SP1 FGF11 HR PDK1 YBX1 SHB WDFY2 DUSP2 FDFT1 LONRF1 PYGB BCAR3 RNF213 RNPEP ACACA LRRC14 AAMP PKP1 FBXO46 MST1R TMEM240 CDT1 JAK1 MPZL1 CACNA2D3 PER3 MYLIP LONP1 SNX20 CD14 SYTL1 MCCC1 LY6D PREX1 MTSS2 EIF4EBP1 SLC2A9 OBSCN TAP1 FGFBP1 SETD5 ABI3 CCDC69 DUS3L ARHGAP25 AQP3 MYO9B SPI1 AGRN HES2 WNT5A IP6K2 DDX6 CALML3 TUFM BSG VLDLR NCKAP1 ZNF512B LEPROTL1 DCXR JPH1 CLDN1 UNC45A ITPRIPL2 TCERG1 SAMHD1 CTPS1 TRIM27 RXRB BLCAP VPS52 APBB1IP PUF60 ZEB2 PKP3 NEDD4L TRIM44 LPAR3 PTPRE WASF2 S100A10 EPHA2 ZNF623 S100A13 WNT2B FRK RARS1 BCAM PFN2 PTGFRN S100A6 SOX2 SLC25A10 TMEM68 MSMO1 DENND2C UNC5B RNASEK ENO1 GPAT2 FBXL8 CLIP1 TIMM44 SFXN4 ADORA2B DYNC2I2 TRIM26 SH3BP5 TUBGCP4 AGO2 NECTIN4 TSR1 SRSF2 ITGB5 LY6K HGH1 BDH1 PRKCH TM7SF3 CLEC2A DDX5 ERI3 DDX39B RIN2 CD74 PTAR1 ACVR1B CORO7 CUL9 D2HGDH PPIC CXCR4 SPATA13 MTA1 CCND3 PRKCB PFDN2 EFNA3 PGRMC2 PTPN21 NCOA7 PTK2 DAZAP2 GPAA1 UBE2E2 ALDH3B2 MDN1 RREB1 SLC33A2 LPAR6 TBC1D2B SLC38A2 SLC25A4 TMEM161A PFKM PLEC CSTB LARP1 WDR36 SH3YL1 PLAT CFI YBX3 WDR45B TRIM56 SENP5 YWHAZ FLI1 MYH9 TFB1M PRXL2A TOMM40 ZSCAN30 SYNRG LDB1 KRI1 ARHGEF1 STK3 DOCK7 ZIC2 ELF3 CSNK1A1 BRI3BP RAI1 YTHDC1 IQGAP2 GIMAP2 UBB ZYX PMM2 TTC23 E2F1 ABCC5 PSMD2 PIK3IP1 ANKRD44 RASSF9 CSTA MXD4 ADAT2 THEM6 PPP2CB SUCLG1 LAMA5 CEBPD INPP1 NADK2 KRT5 ENG SLC2A3 SMARCC1 TFAP2C EEF2K RIOK3 MFAP2 MX2 TRIM45 UBA52 SH2D4A FOXQ1 IKBKB KLF3 ACAD9 SERPINE2 WIPF1 SVIL PLOD1 SREBF1 ADAM8 MYO1F SMG5 CAMSAP3 SCPEP1 PLEKHG4 FKBP5 PITX2 SETDB1 TRIM2 S100A14 ZNF544 PTPN3 CLDN12 MARK1 ALOX5 NDUFB7 RGS19 FANCC SH3BP4 CD96 UBA6 EIF6 PGM2 DBN1 PA2G4 EARS2 CUL4A C3orf52 ANXA8 SELL EPS8L2 TNFRSF21 PLA2G4F CEMIP2 DNAJC21 OXCT1 FSCN1 COL4A5 ZFC3H1 BEX3 COL27A1 SMARCA2 MINK1 SRRM1 PLPP2 PTGES2 EHD1 TP63 SLC22A15 EXOC6B BAG3 SPICE1 ANKS1A TCHP DUSP5 STK17A PODXL2 TMEM14A OAZ1 SELENBP1 SH2B1 CD9 TRIM41 SCO2 GRB2 CDIN1 NLE1 LGALS3BP CDCP1 SYNGAP1 FLAD1 CA12 TXNDC5 RNF43 PNN PARD3 CMTM4 EMP2 TMEM63B ZMAT3 SPOCK2 ELOA COX7B ATP2A3 FAM219B DUSP1 PDHA1 IL16 PPFIA4 CLTB ATP1B3 MOCOS C19orf33 YEATS2 F11R EXT1 ARHGAP45 RHOD KRT16 ANKRD17 CFLAR ZNF121 NDRG1 IMPA2 SP140 MT-ND2 NOP2 LARS1 CD2 MYO1C GYPC PLP2 TIMP2 HDDC2 ANKRD50 NKTR MT-ND6 PELP1 FOXK2 SIPA1 FYN MCM9 REPS1 TIMM8A NAT10 IQSEC1 PMPCA GOT2 CNTRL LYPD6B TIMELESS PES1 HSF4 TPM1 HS6ST1 SLC6A9 PML MCM6 SMAD1 SNX33 SLC7A6 HCN3 ZBTB35 IRF8 SOX21 CDHR1 TSC22D3 MICALL1 PTPN6 IL20RB SORL1 SSH3 NDUFS2 S100A2 LSP1 MTCL2 PPP1R12B IARS2 FXYD3 FAM221A SAMD12 RRP1 TBC1D8 GATD1 PSMB5 CHCHD6 TRPM4 CEP85L MTX3 ARHGEF26 MMP14 TXNIP PTPRF NFATC2 SEMA4B IL2RG ESRP1 SLC6A11 ARGLU1 UBE2J2 HSPB1 XRCC3 POLR3A ZNF768 EEF1AKMT4 MDK CD164L2 MYO1G LSR HSF1 RNF7 SOCS7 TMTC3 DCAKD TONSL RAB26 AGPAT5 EID1 MTLN CNN3 KRT15 PRDM15 SMYD5 MAPK6 SFMBT2 NRBP2 MTG1 GPR137B ZNF331 TRAM1 TNFRSF25 MICA STAP2 MEAK7 ISG20 LPXN DUS1L TEAD3 DUSP23 TMEM54 ASAP2 PACSIN3 NTRK2 KRT19 GPR132 POLE IRX5 INO80B KMT2A MUC4 TRAP1 AFAP1L2 SHISA5 WDR76 PRAG1 AKR1C2 TNK1 CYFIP1 ITPA H3-3A BZW2 GTPBP3 SENP6 DHCR7 YPEL5 FRMD8 TPD52 FERMT1 SLAMF6 ACAP1 SH3BGRL3 DOCK11 WEE1 ARHGAP32 PTK2B TINCR IER3 JAK3 CPSF7 P2RY1 TNFSF10 SEMA4A LDLRAP1 HES1 TRMT1 NDUFAF2 GPI LLGL2 PPP2R3A MYH14 AGAP1 TOP6BL ADGRG1 CSF2RB COQ9 DDHD1 CALML4 ESRP2 BIN2 POLR3E S100A4 RGS2 AHCYL1 CCNL2 FASTKD4 HOXD10 COL17A1 MAPK13 EMC1 AFDN ARHGEF16 B4GALT2 APEH PLCXD1 PABPC1L THBD GALNS SEPTIN1 FAM162A PHGDH PICK1 HOXD9 EBNA1BP2 PIK3CB SLC22A23 CYFIP2 FYB1 EFNA1 RAP1GAP2 H1-3 BCL11A CXCL14 COX5B RUVBL2 TP73 GPSM3 ARPC4 ABLIM1 SLC35D4 ACTL6A RNF217 EME2 NTPCR FARSA STARD10 MATCAP1 SLC44A5 XYLB EBPL FOXK1 MCUR1 MEI1 EVPL IFNAR2 WDR46 COL7A1 TEAD4 PLCE1 HIVEP3 SYNE2 HMOX1 UQCC2 SDC4 HDHD5 DDX1 ST8SIA4 COMTD1 DAB2IP CFDP1 MGST2 KCNAB2 DGCR8 PDCD4 IFI44L LGR4 CDCA7L PTK6 DENND2B ITGAL CD24 LIMD2 FZD6 KLHL6 MAT2A FTL RIN3 LAPTM4B TOP1MT TMC4 INTS7 RHOV FNBP1 HOOK2 RGMA TMEM140 PDE8A SDCBP MDGA1 COPB1 CBFA2T2 ARIH2 NIPAL2 TJP1 CES2 BAIAP2L1 SERPINB5 HOMER1 NFIC IGFLR1 ZYG11A BCL2L2 HEATR1 PLK3 KIF16B VAV1 ZRANB2 UGDH ZBTB7C PBXIP1 MGAT4B RAD23A IFI16 BCKDHB NXN TAGAP UNG MRC2 ABHD17C JAML TRIM7 SEMA3F HMGCS1 CKB SH2B3 CHST12 KAT2A UNC13D GPC1 CELF2 APTX CDC42BPB KRT7 CFL1 NPDC1 AJUBA DSC3 ITGA3 RAB4A CDC42SE2 PRDM1 PDZK1IP1 IFNE RAB27A CCND2 PLXNA2 VANGL2 METRNL VWA8 GIMAP7 CDKN2B CLEC2B ARHGAP39 IL20RA FNBP1L RNASET2 PSMG4 CDKN2A CEP72 CD7 C1orf174 GRWD1 CAMKMT IPPK ZNF562 CD3E XXYLT1 PNRC1 PNISR SIGMAR1 GLUL EIF3B CYP4F12 KHDC4 ZC3H8 HSP90AB1 TTC19 SPIDR SELENOW DOC2B APOBEC3G SMAGP NT5DC2 PLEKHG2 CPT1B PHLDA3 HOXA9 METTL8 FAM174A SS18L1 PTPRZ1 RNF166 JMJD1C RBM19 DNAJC13 TRPS1 FER CTSZ SAMD9 DUSP10 HSPA1B ZC3HAV1 NFKBIL1 CENPW MAST4 AKAP13 SLC6A8 SP100 PRSS12 GAS2L1 MNMIP1 TENT5C DOCK1 CRIP1 STARD5 TAF6 HNRNPR FGFR2 FAM135A WDPCP MYO6 RASGRP2 GEMIN4 ERLIN2 CELSR2 TTLL5 C1orf226 CEP70 SPTSSA NDRG4 ST3GAL5 GJB3 UBE4B PXMP2 C5orf24 STK17B TENM4 ZBTB7B MAPRE2 LYPD5 FBF1 CD52 ATAD3B HCLS1 ICAM3 VDAC2 RBL1 EGLN3 LIMA1 MDM4 LYZ WRN SNRNP70 ABCG1 PLA2G4B CTDSPL RILPL1 SCRN2 POLR2H SELENOO ZNF436 CCDC24 DOCK2 KREMEN1 ACOT11 NCK1 EBP CREBL2 DDX60L FANCE YWHAG CSPP1 NBL1 RUFY3 SELPLG PTPRJ ITPR2 ECHDC2 ROBO1 FZD10 POLR3H ESRRA RESF1 TRAF7 RCOR1 SGPP2 TSKU FXYD5 EIF2B3 SPTBN2 BRD9 AFG3L2 PPP2R2C TCEA3 RAB7B RIPOR2 MUC1 TLN1 FASN TRMT11 ZXDC SRPRA KIAA1958 ZAP70 LBH OTUD3 XPO7 DYNC1LI2 PIP4K2A MID1 SGK1 CD151 TNNT1 DHRS13 LRPPRC CYTH2 NECTIN1 PWWP3A NOL3 ABHD14B CC2D1A HLTF CAST UBE2E3 BCCIP MAPRE3 MT1X CYBA SRPK1 PLCB1 IGSF9 LAPTM5 MAP3K4 SMAD7 POLR1D S100A11 FAM107B VASH1 INTS11 CHAF1A PDLIM1 ME1 CEP85 PPP1R14C TARBP1 CNKSR1 PLCB3 ZCCHC14 DLG5 NPNT ICAM1 CSRP2 ANKLE2 RGS14 RND3 EFHC1 KPNA1 UHMK1 NDUFV1 FAT2 TFDP2 UBAP2 SLC25A36 ANKRD37 MPZL2 S100A8 GLRX SGPP1 PSTPIP1 TXLNA GALE CEP83 SUN2 TECR APOBR CDK4 MFSD2A NDUFA10 IGFBP4 VMP1 PARVG FRRS1 FAM78A TMEM132A TBC1D9B PCCA XPNPEP1 PIK3C2G RPRD1A DENND3 KYAT1 KLF5 RHBDL2 MMP28 COA3 PHLDA2 SNAI2 GLI4 TIMM13 PYCR2 LPCAT1 GABARAP TMEM185B CA9 LAMC2 GJB6 NUP85 ATN1 NHSL1 DNAH14 PICALM GJB5 ANGPTL4 TMEM43 MS4A6A LDLR MKNK2 GSTM3 SEMA4C TMEM120B ANKRD9 CENPP MBOAT2 MTX2 EHMT1 SPIN3 TMPRSS11D RMND5B SH2D3A ERC1 ACTB OPLAH PLEKHH3 MDFI LAMA3 MORC2 F2RL1 IFT43 PITPNM3 GNA11 MYBBP1A SYCP2 SMC6 PLEKHG6 ACY1 PATJ BDKRB2 DSP PRSS21 GSTA4 SCNN1A TOMM20 ADAM15 ACSL4 CLCA2 AGL ARHGEF19 PUM3 GTPBP2 ZNF687 ATP8B2 MTUS1 PPP1R13L ACP5 IPO9 ZDHHC3 LDLRAD4 TSPO VARS1 BIRC3 PPFIBP1 LPP NT5C XDH GPNMB ZNF706 GK5 LRFN4 C6orf141 SLC12A8 PLEKHJ1 EPCAM MTFR1 CTBP2 FHIP1A SEC14L2 PGAP2 MTSS1 CYLD MAN2B1 PKD2L1 PLXNB1 RING1 XPO5 DST UTRN CTNNA1 CCT3 CD48 IL10RA MTHFD1L HSPA2 TMEM176B ETS1 CRABP2 CST7 DOK2 CDK18 PLD2 LPIN3 EMB LRATD1 NSDHL GMDS SLC10A6 LRRC58 PPP1R37 ENO2 TBC1D7 PYCR1 ZKSCAN1 SYT7 TACC3 SEL1L3 GSTO2 VOPP1 DPYSL2 PPP4R1 FDXR KCTD1 EVI2A ITM2A LRRC1 NGRN FARSB GLIPR2 LTBP4 TRUB2 VPS53 STOML2 EFNB1 TUBGCP5 ARHGAP15 HS3ST3B1 RUNX2 NOL6 STON2 RARG PRKDC ILF3 OTUD6B COX7A2 NAA50 MAP4 NR4A2 KIAA1217 DCUN1D1 UQCRC1 PLEKHG3 RELB PUM1 CHCHD10 CD83 ITM2C ZNF503 AHNAK2 RAB3D MBD2 ENTPD7 ABCF3 NSUN2 CDC42EP1 OSMR SERPINB9 NOC2L CRK NAB2 ADAM19 TXNDC17 MRS2 LDLRAD3 UBE2O CYTH1 RASGRP1 OVOL2 FOXP2 MACROH2A2 EPN3 ATP8B1 TCF19 FBLN1 LTB4R TYROBP ERLIN1 ZFAND1 FGD4 ARMC6 PARL GSDMC PLEKHO1 MROH1 ID2 RIOK1 EGFR KLF6 CAV2 HDGF NEURL1 IKZF3 ARRB2 RBP1 RHOH EYA2 MYO10 IL21R GTPBP4 EPB41L4A MAP3K13 PLEKHN1 SMAD2 NDUFAF8 PGD ALKBH2 PHLDB2 PRIMA1 RAB38 AK4 LPIN2 SIRT5 IL7R KLC3 IRF6 TMEM201 TIMMDC1 EHF GMFG CLU SARAF SMAD3 TFG ARHGAP4 PITX1 SLC2A1 BPHL UQCC1 BYSL IKZF1 NR2F6 ZFP36L2 PTGR1 UBAP2L CYTH4 CDH3 ANXA6 CRIP2 KLHDC4 PIK3CD CCHCR1 SRGN MTHFD1 RBM15 BTG1 TSC22D4 TAX1BP3 NCKAP1L ELP1 HACD3 SPOUT1 MMAB MRTO4 PIAS3 MYO18A TMED3 CD46 LUC7L3 CBR1 RCL1 JUP LLGL1 TGFB1 FHIP2B PRRG2 CD37 RABGAP1 HOOK1 LIMD1 GSS SFN PLEKHA1 POGK LAP3 FGD3 CD84 RNF141 SASH3 METTL3 DHX34 ATP8A1 UBAC1 POF1B TBL3 SLC2A4RG FBXO22 NRARP FOSB SMAP2 GJB2 PPP1R13B COASY DAPK2 PRKACB DUOXA1 CDC42BPG CLK2 C1orf21 QTRT2 NIT1 NFIA DMWD DDX56 BIN1 APBB3 MAP7 MYO1D PTPRS MTCH1 DPH2 DAP3 CLMB JAG1 LZTS2 WFDC2 CCDC125 ARHGEF2 WDR75 LCP2 ZFR EHBP1 DNAAF5 CYP4F11 HK1 MIF ALG3 TASP1 EPB41L4B STX11 SHTN1 RAB8B SERINC5 CTNND1 SACK1F A4GALT TACSTD2 KCTD15 PITPNB SIX5 SMC1B IL6R HSD17B11 PLS3 SLA RNF145 VAV3 NSMCE3 MXI1 PRPF39 TIGD5 FGFR3 KIAA1671 THBS3 RNF187 PIK3R2 PRELID2 KIF21A TAOK3 YAP1 FHL2 EXOSC2 MYC RNF4 RASAL3 HSPA8 MGST1 ARHGAP23 NME1 PAK1IP1 GPATCH4 ATP2C2 TRAF3IP3 PPP1R18 FMNL1 GART CREB3L2 EPHB3 PIK3CG ASCC3 PIWIL2 YWHAE CARMIL1 NOTCH1 EPC1 POLDIP2 RBFOX2 FAF1 SPINT1 TNFRSF1B ADCK5 ZMYND19 ACKR3 SEPTIN6 GTF2IRD1 ENTPD1 ARK2C SH3GLB2 TXNRD1 ARHGAP8 PTPN14 MROH6 KIF13A PRDX6 ZNF589 COQ4 TM4SF1 SRFBP1 PGF OSBPL2 CASZ1 CLN6 EFS REV1 VAPA DNM2 ZNF267 PPRC1 CHST3 USP19 ADGRG7 GPC2 RNF152 DDX20 ZNF7 MAPKAPK5 FCMR PLCB2 TP53AIP1 N4BP3 MICAL2 RAPGEFL1 ZDHHC23 WDR70 SOX15 GPD2 TMC8 MYO5C TPBG CNOT6L GNL3L NECAB3 RHOF CDC42EP4 NDUFS7 NDUFS6 ADGRE5 PLXND1 NOXA1 NOP56 CORO1A CA2 ATP5MC1 CERS3 MAL2 RNF168 POLA1 PHLPP1 TPD52L1 EML2 SKAP1 INPP5D LRP1 PRKAB2 MOV10 GBA2 RRP12 KCTD3 TRAF1 OCLN ELMO1 LSS CFAP44 UMPS LITAF PMVK ZNF783 IRAK4 HCST NHLRC2 WDR4 BCAT2 CYBB TNFSF13 PFKFB4 CTNNBIP1 B2M ZC3H12D CMTM3 ARHGAP18 IARS1 DHRS7 MAPKBP1 MEIS1 RFT1 POMGNT1 HMGB2 ADCY7 PHF10 PLAU TNFRSF18 H1-0 PHF14 MAP3K6 SPINT2 KLHL35 MED20 APP FOSL2 PDCD11 RIMKLB PCBP4 GLI3 BCAR1 PLSCR4 EHD2 DPH6 JPT2 ELF1 E4F1 ATP5F1B STK10 UBQLN4 LTBR RHOT2 ACP6 AMN SERPINH1 AKNA ANKZF1 FASTK NOTCH2 DDR1 FBLIM1 PPTC7 NAAA WDR27 TMEM41A CTSA STAT6 MICAL3 GBP6 MYO19 ARHGAP9 SRRT ALDH1L1 CD6 COPS7B PPAN SFXN1 EPHB4 LRIG3 TANC2 AEBP2 KIFC2 EPSTI1 SRM RASSF5 NQO1 GLS IGFBP3 CLDN7 GPRC5C TMA16 TMEM9 PRICKLE3 NPR3 ARHGEF37 SERBP1 DVL3 DBNL HGS TNFSF12 BAIAP2 PPARGC1B IL32
